Gene lists read by software from the paper's tables and supplementary files (Rummagene). Names were converted to human gene symbols, whatever the organism studied; row order is not kept.

Genes (6): BRAF, KDR, MAP4K3, NEK1, TRPM6, WEE1
Column: v1.xml-Table_1-Gene

Paper: PMC3523306
